Paper: PMC9296940 (part 4 of 4)
Gene lists read by software from the paper's tables and supplementary files (Rummagene). Names were converted to human gene symbols, whatever the organism studied; row order is not kept.

Column: crt-2021-854_S11_Table.xlsx-S11_Table-Unnamed_45
Caption: focal regions involved previously reported, as well as some novel, genes altered in BC (S8–**S11 Table**)
Genes (1230): AAMDC, AASDHPPT, ABCC8, ABCG4, ABTB2, ACAD8, ACAT1, ACCS, ACCSL, ACER3, ACP2, ACRV1, ACTN3, ACY3, ADAMTS15, ADAMTS8, ADM, AGBL2, AHNAK, AIP, AKIP1, ALDH3B1, ALDH3B2, ALG8, ALG9, ALKBH3, ALKBH8, ALX4, AMBRA1, AMOTL1, AMPD3, ANAPC15, ANGPTL5, ANKK1, ANKRD13D, ANKRD42, ANKRD49, ANO1, ANO3, ANO5, ANO9, AP2A2, APBB1, API5, APIP, APLNR, APLP2, APOA1, APOA4, APOA5, APOC3, AQP11, ARAP1, ARCN1, ARFGAP2, ARFIP2, ARHGAP1, ARHGAP20, ARHGAP32, ARHGAP42, ARHGEF12, ARHGEF17, ARL14EP, ARL2, ARRB1, ART1, ART5, ASCL2, ASCL3, ASRGL1, ATG13, ATG16L2, ATG2A, ATL3, ATM, ATP5MG, B3GAT1, B3GAT3, B3GNT6, B4GALNT4, BACE1, BAD, BANF1, BARX2, BATF2, BBOX1, BBS1, BCL9L, BCO2, BDNF, BEST1, BET1L, BIRC2, BIRC3, BKGD, BLID, BMAL1, BRMS1, BRSK2, BSCL2, BSX, BTBD10, BTBD18, BTG4, BUD13, C11orf16, C11orf21, C11orf24, C11orf42, C11orf52, C11orf58, C11orf65, C11orf68, C11orf71, C11orf86, C11orf87, C11orf91, C11orf96, C1QTNF4, C1QTNF5, C2CD2L, C2CD3, CABP2, CABP4, CADM1, CALCA, CALCB, CAPN1, CAPN5, CAPRIN1, CARD16, CARD18, CARNS1, CARS1, CASP1, CASP12, CASP4, CASP5, CAT, CATSPER1, CATSPERZ, CAVIN3, CBL, CCDC15, CCDC34, CCDC73, CCDC81, CCDC82, CCDC83, CCDC85B, CCDC86, CCDC87, CCDC88B, CCDC89, CCDC90B, CCKBR, CCND1, CCS, CD151, CD248, CD3D, CD3E, CD3G, CD44, CD5, CD59, CD6, CD81, CD82, CDC42BPG, CDC42EP2, CDCA5, CDHR5, CDK2AP2, CDKN1C, CDON, CELF1, CENATAC, CEND1, CEP126, CEP164, CEP295, CEP57, CFAP300, CFAP68, CFL1, CHEK1, CHID1, CHKA, CHORDC1, CHRDL2, CHRM1, CHRM4, CHRNA10, CHST1, CIMAP1A, CKAP5, CLCF1, CLDN25, CLMP, CLNS1A, CLP1, CLPB, CNGA4, CNIH2, CNOT12, CNTF, CNTN5, COA4, COMMD9, COPB1, CORO1B, COX8A, CPSF7, CPT1A, CRACR2B, CREB3L1, CREBZF, CRTAM, CRY2, CRYAB, CSKMT, CSNK2A3, CSRP3, CST6, CSTF3, CSTPP1, CTNND1, CTR9, CTSC, CTSD, CTSF, CTSW, CTTN, CUL5, CWC15, CWF19L2, CXCR5, CYB561A3, CYB5R2, CYP2R1, DAGLA, DBX1, DCDC1, DCHS1, DCPS, DCUN1D5, DDB1, DDB2, DDI1, DDIAS, DDX10, DDX25, DDX6, DEAF1, DEFB108B, DENND2B, DENND5A, DEPDC7, DEUP1, DGAT2, DGKZ, DHCR7, DIXDC1, DKK3, DLAT, DLG2, DNAJB13, DNAJC24, DNAJC4, DNHD1, DPAGT1, DPF2, DPP3, DRAP1, DRC12, DRD2, DRD4, DSCAML1, DTX4, DUSP8, DYNC2H1, E2F8, EED, EEF1G, EFEMP2, EHBP1L1, EHD1, EHF, EI24, EIF1AD, EIF3F, EIF3M, EIF4G2, ELF5, ELMOD1, ELP4, EML3, EMSY, ENDOD1, EPS8L2, ESAM, ESRRA, ETS1, EXPH5, EXT2, F2, FADD, FADS1, FADS2, FADS3, FAM111A, FAM111B, FAM168A, FAM180B, FAM181B, FAM76B, FAM89B, FANCF, FAR1, FAT3, FAU, FBXO3, FCHSD2, FDX1, FDXACB1, FEN1, FERMT3, FEZ1, FGF19, FGF3, FGF4, FHIP1B, FIBIN, FIBP, FJX1, FKBP2, FLI1, FLRT1, FNBP4, FOLH1, FOLR1, FOLR2, FOLR3, FOSL1, FOXR1, FOXRED1, FREY1, FRMD8, FSHB, FTH1, FUT4, FXYD2, FXYD6, FXYD6-FXYD2, FYRD1, FZD4, GAB2, GAL, GAL3ST3, GALNT18, GANAB, GAS2, GATD1, GDPD4, GDPD5, GLB1L2, GLB1L3, GLYAT, GLYATL1, GLYATL2, GNG3, GPHA2, GPR137, GPR152, GPR83, GRAMD1B, GRIA4, GRIK4, GRK2, GRM5, GSTP1, GTF2H1, GUCY1A2, H2AX, HARBI1, HBB, HBD, HBE1, HBG1, HBG2, HEPACAM, HEPHL1, HEPN1, HIKESHI, HINFP, HIPK3, HMBS, HNRNPUL2, HOATZ, HPS5, HPX, HRAS, HSD17B12, HSPA8, HSPB2, HTATIP2, HTR3A, HTR3B, HYLS1, HYOU1, IFITM1, IFITM10, IFITM2, IFITM3, IFITM5, IFT46, IFTAP, IGF2, IGHMBP2, IGSF22, IGSF9B, IL10RA, IL18, IL18BP, ILK, IMMP1L, INCENP, INPPL1, INS, INS-IGF2, INSC, INTS4, INTS5, IPO7, IRAG1, IRF7, IZUMO1R, JAM3, JAML, JHY, JRKL, KAT5, KBTBD3, KBTBD4, KCNA4, KCNC1, KCNE3, KCNJ1, KCNJ11, KCNJ5, KCNK4, KCNK7, KCNQ1, KCTD14, KCTD21, KDM2A, KDM4D, KDM4E, KIAA1549L, KIF18A, KIRREL3, KLC2, KLHL35, KMT2A, KMT5B, KRTAP5-1, KRTAP5-10, KRTAP5-11, KRTAP5-2, KRTAP5-3, KRTAP5-4, KRTAP5-5, KRTAP5-6, KRTAP5-7, KRTAP5-8, KRTAP5-9, LAMTOR1, LARGE2, LAYN, LDHA, LDHAL6A, LDHC, LDLRAD3, LGALS12, LGR4, LIN7C, LIPT2, LMNTD2, LMO1, LMO2, LPXN, LRFN4, LRP4, LRP5, LRRC10B, LRRC32, LRRC4C, LRRC55, LRRC56, LRRN4CL, LRTOMT, LSP1, LTBP3, LTO1, LUZP2, LYVE1, MACROD1, MADD, MAJIN, MAML2, MAP3K11, MAP4K2, MAP6, MAPK8IP1, MARK2, MCAM, MDK, ME3, MED17, MED19, MEN1, METTL15, MFRP, MICAL2, MMP1, MMP10, MMP12, MMP13, MMP20, MMP26, MMP27, MMP3, MMP7, MMP8, MOB2, MOGAT2, MPEG1, MPPED2, MPZL2, MPZL3, MRE11, MRGPRD, MRGPRE, MRGPRF, MRGPRG, MRGPRX1, MRGPRX2, MRGPRX3, MRGPRX4, MRPL11, MRPL16, MRPL17, MRPL21, MRPL23, MRPL48, MRPL49, MS4A1, MS4A10, MS4A12, MS4A13, MS4A14, MS4A15, MS4A2, MS4A3, MS4A4A, MS4A5, MS4A6A, MS4A6E, MS4A7, MS4A8, MSANTD2, MSANTD4, MTA2, MTCH2, MTMR2, MTNR1B, MUC15, MUC2, MUC5B, MUC6, MUS81, MYBPC3, MYEOV, MYO7A, MYOD1, MYRF, NAA40, NAALAD2, NAALADL1, NADSYN1, NAP1L4, NARS2, NAT10, NAV2, NCAM1, NCAPD3, NCR3LG1, NDUFC2, NDUFC2-KCTD14, NDUFS3, NDUFS8, NDUFV1, NECTIN1, NELL1, NEU3, NFRKB, NHERF4, NKAPD1, NLRP10, NLRP14, NLRP6, NLRX1, NNMT, NOX4, NPAS4, NPAT, NR1H3, NRGN, NRIP3, NRXN2, NTM, NUCB2, NUDT22, NUDT8, NUMA1, NUP160, NUP98, NXF1, NXPE1, NXPE2, NXPE4, OAF, OLFML1, OMP, OOSP2, OPCML, OR10A2, OR10A3, OR10A4, OR10A5, OR10A6, OR10AG1, OR10G4, OR10G7, OR10G8, OR10G9, OR10Q1, OR10S1, OR10V1, OR10W1, OR1S1, OR1S2, OR2AG1, OR2AG2, OR2AT4, OR2D2, OR2D3, OR4A15, OR4A16, OR4A47, OR4A5, OR4B1, OR4C11, OR4C12, OR4C13, OR4C15, OR4C16, OR4C3, OR4C45, OR4C46, OR4C6, OR4D10, OR4D11, OR4D5, OR4D6, OR4D9, OR4P4, OR4S1, OR4S2, OR4X1, OR4X2, OR51A2, OR51A4, OR51A7, OR51B2, OR51B4, OR51B5, OR51B6, OR51D1, OR51E1, OR51E2, OR51F1, OR51F2, OR51G1, OR51G2, OR51I1, OR51I2, OR51L1, OR51M1, OR51Q1, OR51S1, OR51T1, OR51V1, OR52A1, OR52A5, OR52B2, OR52B4, OR52B6, OR52D1, OR52E2, OR52E4, OR52E6, OR52E8, OR52H1, OR52I1, OR52I2, OR52J3, OR52K1, OR52K2, OR52L1, OR52M1, OR52N1, OR52N2, OR52N4, OR52N5, OR52R1, OR52W1, OR56A1, OR56A3, OR56A4, OR56A5, OR56B1, OR56B4, OR5A1, OR5A2, OR5AK2, OR5AN1, OR5AP2, OR5AR1, OR5AS1, OR5B12, OR5B17, OR5B2, OR5B21, OR5B3, OR5D13, OR5D14, OR5D16, OR5D18, OR5F1, OR5I1, OR5J2, OR5L1, OR5L2, OR5M1, OR5M10, OR5M11, OR5M3, OR5M8, OR5M9, OR5P2, OR5P3, OR5T1, OR5T2, OR5T3, OR5W2, OR6A2, OR6M1, OR6Q1, OR6T1, OR6X1, OR8A1, OR8B12, OR8B2, OR8B3, OR8B4, OR8B8, OR8D1, OR8D2, OR8D4, OR8G1, OR8G5, OR8H1, OR8H2, OR8H3, OR8I2, OR8J1, OR8J3, OR8K1, OR8K3, OR8K5, OR8U1, OR8U3, OR8U8, OR9G1, OR9G4, OR9G9, OR9I1, OR9Q1, OR9Q2, OSBP, OSBPL5, OTUB1, OVCH2, OVOL1, P2RX3, P2RY2, P2RY6, P4HA3, PAAF1, PACS1, PACSIN3, PAFAH1B2, PAK1, PAMR1, PANX1, PANX3, PARVA, PATE1, PATE2, PATE3, PATE4, PATL1, PAX6, PC, PCF11, PCNX3, PCSK7, PDE2A, PDE3B, PDGFD, PDHX, PELI3, PEX16, PGA3, PGA4, PGA5, PGAP2, PGGHG, PGM2L1, PGR, PHF21A, PHLDA2, PHLDB1, PHOX2A, PHRF1, PICALM, PIDD1, PIH1D2, PIK3C2A, PITPNM1, PIWIL4, PKNOX2, PKP3, PLAAT2, PLAAT3, PLAAT4, PLAAT5, PLCB3, PLEKHA7, PLEKHB1, PLET1, PNPLA2, POGLUT3, POLA2, POLD3, POLD4, POLR2G, POLR2L, POU2AF1, POU2AF2, POU2AF3, POU2F3, PPFIA1, PPFIBP2, PPME1, PPP1CA, PPP1R14B, PPP2R1B, PPP2R5B, PPP6R3, PRCP, PRDM10, PRDM11, PRDX5, PRG2, PRG3, PRMT3, PRPF19, PRR5L, PRRG4, PRSS23, PSMA1, PSMC3, PSMD13, PTDSS2, PTGDR2, PTH, PTPMT1, PTPN5, PTPRCAP, PTPRJ, PTS, PUS3, PYGM, QSER1, RAB1B, RAB30, RAB38, RAB39A, RAB3IL1, RAB6A, RAD9A, RAG1, RAG2, RAPSN, RASGRP2, RASSF10, RASSF7, RBM14, RBM14-RBM4, RBM4, RBM4B, RBM7, RBMXL2, RCE1, RCN1, RCOR2, RDX, RELA, RELT, REXO2, RHOD, RHOG, RIC3, RIC8A, RIN1, RNASEH2C, RNF121, RNF141, RNF169, RNF214, RNF26, RNH1, ROBO3, ROBO4, ROM1, RPL27A, RPLP2, RPS13, RPS25, RPS3, RPS6KA4, RPS6KB2, RPUSD4, RRAS2, RRM1, RRP8, RSF1, RTN3, RTN4RL2, SAA1, SAA2, SAA2-SAA4, SAA4, SAAL1, SAC3D1, SART1, SAXO4, SBF2, SC5D, SCGB1A1, SCGB1C1, SCGB1D1, SCGB1D2, SCGB1D4, SCGB2A1, SCGB2A2, SCN2B, SCN3B, SCN4B, SCT, SCUBE2, SCYL1, SDHAF2, SDHD, SELENOH, SERGEF, SERPING1, SERPINH1, SESN3, SF1, SF3B2, SHANK2, SIAE, SIDT2, SIGIRR, SIK2, SIK3, SIPA1, SIRAL1, SIRT3, SLC15A3, SLC17A6, SLC1A2, SLC22A10, SLC22A11, SLC22A12, SLC22A24, SLC22A25, SLC22A6, SLC22A8, SLC22A9, SLC25A22, SLC25A45, SLC29A2, SLC35C1, SLC35F2, SLC36A4, SLC37A2, SLC37A4, SLC39A13, SLC3A2, SLC43A1, SLC43A3, SLC5A12, SLC67A1, SLC6A5, SLCO2B1, SLN, SMCO4, SMPD1, SMTNL1, SNX15, SNX19, SNX32, SORL1, SOX6, SPA17, SPATA19, SPCS2, SPDYC, SPI1, SPINDOC, SPON1, SPTBN2, SPTY2D1, SRPRA, SRSF8, SSH3, SSRP1, ST14, ST3GAL4, STARD10, STIM1, STIP1, STK33, STT3A, STX3, STX5, SVIP, SWAP70, SYT12, SYT13, SYT7, SYT8, SYT9, SYTL2, SYVN1, TAF10, TAF1D, TAF6L, TAGLN, TALDO1, TBC1D10C, TBCEL, TBX10, TCIRG1, TCN1, TCP11L1, TEAD1, TECTA, TENM4, TESMIN, TEX12, TH, THAP12, THRSP, THY1, THYN1, TIGD3, TIMM10, TIMM10B, TIMM8B, TIRAP, TKFC, TLCD5, TM7SF2, TMEM109, TMEM123, TMEM126A, TMEM126B, TMEM132A, TMEM134, TMEM135, TMEM138, TMEM151A, TMEM179B, TMEM216, TMEM218, TMEM223, TMEM225, TMEM25, TMEM258, TMEM41B, TMEM45B, TMEM80, TMEM86A, TMEM9B, TMPRSS13, TMPRSS4, TMPRSS5, TMX2, TNNI2, TNNT3, TOLLIP, TOP6BL, TP53AIP1, TP53I11, TPCN2, TPH1, TPP1, TRAF6, TRAPPC4, TREH, TRIM21, TRIM22, TRIM29, TRIM3, TRIM34, TRIM44, TRIM48, TRIM49, TRIM49D2, TRIM5, TRIM51, TRIM6, TRIM6-TRIM34, TRIM64, TRIM64B, TRIM64C, TRIM66, TRIM68, TRIM77, TRMT112, TRPC6, TRPM5, TRPT1, TSG101, TSGA10IP, TSKU, TSPAN18, TSPAN32, TSPAN4, TSSC4, TTC12, TTC17, TTC36, TTC9C, TUB, TUT1, TYR, UBASH3B, UBE2L6, UBE4A, UBQLN3, UBQLNL, UBTFL1, UBXN1, UCP2, UCP3, UEVLD, UNC93B1, UPK2, UQCC3, USH1C, USP2, USP28, USP35, USP47, UVRAG, VEGFB, VPS11, VPS26B, VPS37C, VSIG2, VSTM5, VWA5A, VWCE, WDR74, WEE1, WNT11, WT1, XRRA1, YAP1, YIF1A, YPEL4, ZBED5, ZBTB16, ZBTB3, ZBTB44, ZC3H12C, ZDHHC13, ZDHHC24, ZDHHC5, ZFP91, ZFPL1, ZFTA, ZNF143, ZNF195, ZNF202, ZNF214, ZNF215, ZNF408, ZNHIT2, ZNRD2, ZP1, ZPR1, ZW10

Column: crt-2021-854_S11_Table.xlsx-S11_Table-Unnamed_46
Caption: focal regions involved previously reported, as well as some novel, genes altered in BC (S8–**S11 Table**)
Genes (518): AAR2, ABHD12, ABHD16B, ACOT8, ACSS1, ACSS2, ACTL10, ACTR5, ADA, ADAM33, ADIG, ADISSP, ADNP, ADRA1D, ADRM1, AHCY, ANGPT4, ANKEF1, AP5S1, APCDD1L, APMAP, ARFGAP1, ARFGEF2, ARFRP1, ARHGAP40, ASIP, ASXL1, ATP5F1E, ATP9A, ATRN, AURKA, AVP, B4GALT5, BANF2, BCAS1, BCAS4, BCL2L1, BFSP1, BHLHE23, BIRC7, BLCAP, BMP2, BMP7, BPI, BPIFA1, BPIFA2, BPIFA3, BPIFB1, BPIFB2, BPIFB3, BPIFB4, BPIFB6, BTBD3, C20orf141, C20orf144, C20orf173, C20orf202, C20orf203, C20orf204, C20orf96, CABLES2, CASS4, CBFA2T2, CBLN4, CCM2L, CCN5, CD40, CD93, CDC25B, CDH22, CDH26, CDH4, CDK5RAP1, CDS2, CEBPB, CENPB, CEP250, CFAP61, CHD6, CHGB, CHMP4B, CHRNA4, CIMIP1, CNBD2, COL20A1, COL9A3, COMMD7, COX4I2, CPNE1, CPXM1, CRLS1, CRNKL1, CSE1L, CSNK2A1, CST1, CST11, CST2, CST3, CST4, CST5, CST7, CST8, CST9, CST9L, CSTF1, CSTL1, CTCFL, CTNNBL1, CTSA, CTSZ, CYP24A1, DBNDD2, DDRGK1, DDX27, DEFB115, DEFB116, DEFB118, DEFB119, DEFB121, DEFB123, DEFB124, DEFB125, DEFB126, DEFB127, DEFB128, DEFB129, DEFB132, DHX35, DIDO1, DLGAP4, DNAAF9, DNAJC5, DNMT3B, DNTTIP1, DOK5, DPM1, DSN1, DSTN, DTD1, DUSP15, DYNLRB1, DZANK1, E2F1, EBF4, EDEM2, EDN3, EEF1A2, EIF2S2, EIF6, ELMO2, EMILIN3, ENTPD6, EPB41L1, EPPIN, EPPIN-WFDC6, ERGIC3, ESF1, EYA2, FAM110A, FAM209A, FAM209B, FAM217B, FASTKD5, FERMT1, FITM2, FKBP1A, FLRT3, FNDC11, FOXA2, FOXS1, GATA5, GCNT7, GDAP1L1, GDF5, GFRA4, GGT7, GGTLC1, GHRH, GID8, GINS1, GMEB2, GNAS, GNRH2, GPCPD1, GSS, GTSF1L, GZF1, HAO1, HCK, HELZ2, HM13, HNF4A, HRH3, HSPA12B, ID1, IDH3B, IFT52, INSM1, ISM1, ITCH, ITPA, JAG1, JPH2, KCNB1, KCNG1, KCNK15, KCNQ2, KCNS1, KIAA1755, KIF16B, KIF3B, KIZ, L3MBTL1, LAMA5, LAMP5, LBP, LIME1, LKAAEAR1, LPIN3, LRRN4, LSM14B, MACROD2, MAFB, MANBAL, MAP1LC3A, MAPRE1, MATN4, MAVS, MC3R, MCM8, MCTS2, MGME1, MIMS2, MKKS, MMP24, MMP9, MOCS3, MRGBP, MROH8, MRPS26, MTCL2, MTG2, MYBL2, MYH7B, MYL9, MYLK2, MYT1, NAA20, NANP, NAPB, NCOA3, NCOA5, NCOA6, NDRG3, NDUFAF5, NECAB3, NELFCD, NEURL2, NFATC2, NFS1, NINL, NKAIN4, NKX2-2, NKX2-4, NNAT, NOL4L, NOP56, NPBWR2, NPEPL1, NRSN2, NSFL1C, NTSR1, NXT1, OCSTAMP, OGFR, OPRL1, OSBPL2, OSER1, OTOR, OVOL2, OXT, PABPC1L, PAK5, PANK2, PARD6B, PAX1, PCED1A, PCIF1, PCK1, PCMTD2, PCNA, PCSK2, PDRG1, PDYN, PEDS1, PEDS1-UBE2V1, PET117, PFDN4, PHACTR3, PHF20, PI3, PIGT, PIGU, PKIG, PLAGL2, PLCB1, PLCB4, PLCG1, PLTP, PMEPA1, POFUT1, POLR3F, PPDPF, PPP1R16B, PPP1R3D, PRELID3B, PREX1, PRND, PRNP, PROCR, PROKR2, PRPF6, PSMA7, PSMF1, PTGIS, PTK6, PTPN1, PTPRA, PTPRT, PXMP4, PYGB, R3HDML, RAB22A, RAB5IF, RAD21L1, RAE1, RALGAPA2, RALGAPB, RALY, RASSF2, RBBP8NL, RBBP9, RBCK1, RBL1, RBM12, RBM38, RBM39, RBPJL, REM1, RGS19, RIMS4, RIN2, RIPOR3, RNF114, RNF24, ROMO1, RPN2, RPRD1B, RPS21, RRBP1, RSPO4, RTEL1, RTF2, SACK1C, SACK1D, SALL4, SAMD10, SAMHD1, SCAND1, SCP2D1, SCRT2, SDC4, SDCBP2, SEC23B, SEL1L2, SEMG1, SEMG2, SERINC3, SGK2, SHLD1, SIGLEC1, SIRPA, SIRPB1, SIRPB2, SIRPD, SIRPG, SLA2, SLC12A5, SLC13A3, SLC17A9, SLC23A2, SLC24A3, SLC2A10, SLC2A4RG, SLC32A1, SLC35H1, SLC4A11, SLC52A3, SLC9A8, SLCO4A1, SLPI, SLX4IP, SMIM26, SMOX, SNAI1, SNAP25, SNPH, SNRPB, SNRPB2, SNTA1, SNX21, SNX5, SOX12, SOX18, SPAG4, SPATA2, SPATA25, SPEF1, SPINT3, SPINT4, SPO11, SPTLC3, SRC, SRMS, SRSF6, SRXN1, SS18L1, SSTR4, STAU1, STK35, STK4, STMN3, STX16, SULF2, SUN5, SYCP2, SYNDIG1, SYS1, TAF4, TASP1, TBC1D20, TCEA2, TCF15, TCFL5, TFAP2C, TGIF2, TGM2, TGM3, TGM6, THBD, TLDC2, TM9SF4, TMC2, TMEM230, TMEM239, TMEM74B, TMX4, TNFRSF6B, TNNC2, TOMM34, TOP1, TOX2, TP53INP2, TP53RK, TP53TG5, TPD52L2, TPX2, TRIB3, TRMT6, TRPC4AP, TSHZ2, TTI1, TTLL9, TTPAL, TUBB1, UBE2C, UBE2V1, UBOX5, UCKL1, UQCC1, VAPB, VPS16, VSTM2L, VSX1, WFDC10A, WFDC10B, WFDC11, WFDC12, WFDC13, WFDC2, WFDC3, WFDC5, WFDC6, WFDC8, WFDC9, XKR7, XRN2, YTHDF1, YWHAB, ZBP1, ZBTB46, ZCCHC3, ZFP64, ZGPAT, ZHX3, ZMYND8, ZNF133, ZNF217, ZNF334, ZNF335, ZNF337, ZNF341, ZNF343, ZNF512B, ZNF831, ZNFX1, ZSWIM1, ZSWIM3
